Paper: PMC12866787
Gene lists read by software from the paper's tables and supplementary files (Rummagene). Names were converted to human gene symbols, whatever the organism studied; row order is not kept.

Column: ADVS-13-e10133-s001.docx-7-Number_1
Genes (5): BBS9 PLAC8 RPS26 RPS27 SUPT20H
